Paper: PMC12178326
Gene lists read by software from the paper's tables and supplementary files (Rummagene). Names were converted to human gene symbols, whatever the organism studied; row order is not kept.

Column: mmc7.xlsx-Supplemental_Table_3-Unnamed_1
Genes (83): ACTG1, ADAMTS7, ATP5IF1, ATP5ME, ATP6V0E1, BCL6, BCL7A, CAPRIN1, CCDC69, CD22, CD52, CMTM3, COTL1, CSTB, DEF8, DNMT3A, DPP7, EIF4E, ELOF1, FARP2, FCRLA, FOXP1, FTL, GGA1, GMFB, GPATCH11, GPR75, GRINA, GSTP1, H2BC13, HDGFL3, HLA-B, ID2, IGLL1, IL4R, LCP1, LTB, LYRM9, MARCKSL1, MFHAS1, MGMT, MS4A1, MT-CO2, MT-CO3, MT-ND1, MT-ND2, NACC1, NME4, NUP160, ODC1, PABPC1, PC, PDLIM3, PHGDH, PITX1, PLEKHA3, PLPPR2, POLE2, POU2F2, PROX2, PTPRU, RFTN1, RPL35A, RPS18, RPS2, RPS20, RPS4Y1, SAG, SEL1L3, SERF2, SORL1, ST3GAL2, SYPL1, TCL1A, TMOD1, TMPRSS11E, TMSB4X, UBL5, UCHL1, YAF2, ZFP30, ZNF302, ZNG1E

Column: mmc7.xlsx-Supplemental_Table_3-Unnamed_6
Genes (81): ACTB, ACTG1, ADGRE1, ARHGAP17, ATF5, ATP5IF1, ATP5ME, BCL6, CAPRIN1, CCND3, CD22, CD52, CD74, COTL1, CSTB, DNMT3A, DPP7, ELOF1, ETV5, FARP2, FOXP1, GGA1, GMFB, GPATCH11, GPR75, GSTP1, H2BC13, HDGFL3, HLA-B, HMGB2, ID2, IGLL1, IL4R, IRAG2, LGALS1, LTB, LYRM9, MAN1A1, MARCKSL1, MED23, MFHAS1, MGMT, MIA2, MRPS10, MS4A1, MT-ND2, NIBAN3, NUP160, PC, PDE6A, PDLIM3, PHGDH, PLPPR2, POLE2, POLR3E, POU2F2, PROX2, RPL35A, RPL7, RPS12, RPS21, RPS4Y1, S100A10, SAG, SEL1L3, SPTBN1, SSR4, ST3GAL2, SVIP, SYPL1, TCL1A, TFDP2, TMOD1, TMPRSS11E, TMSB4X, UCHL1, UQCRB, YAF2, ZFP30, ZNF277, ZNG1E

Column: mmc8.xlsx-Supplemental_Table_4-Unnamed_1
Genes (1416): ABCF3, ABHD12, ABHD17A, ABI2, ABLIM2, ABR, ABRAXAS2, ACADM, ACADVL, ACAP2, ACBD3, ACSF2, ACSL3, ACSM3, ACSS1, ACTB, ACTG1, ACTN1, ACTN4, ACTR10, ACTR2, ACTR3, ACY3, ADAM15, ADAM19, ADAM32, ADAMTS7, ADARB1, ADCK5, ADGRE1, ADGRG5, AEBP1, AEN, AFF1, AFF3, AGO1, AHSA1, AKAP13, AKAP17A, AKAP9, AKNA, AKR1A1, AKT3, ALDH5A1, ALDOA, ALMS1, ALOX5, ALOX5AP, AMDHD2, AMFR, AMH, AMPD2, ANKH, ANKRD11, ANKRD13A, ANKRD26, ANKRD39, ANP32E, ANTKMT, ANXA11, ANXA6, AP1AR, AP2M1, APMAP, ARF4, ARGLU1, ARHGAP15, ARHGAP17, ARHGAP42, ARID1B, ARID3A, ARID5A, ARL1, ARL17B, ARL3, ARMCX5, ASF1B, ASNSD1, ASPH, ASXL1, ASXL2, ATAD3A, ATAD5, ATE1, ATF4, ATF5, ATL3, ATOX1, ATP1A1, ATP5F1D, ATP5F1E, ATP5IF1, ATP5MC1, ATP5MC3, ATP5ME, ATP5PF, ATP6V0A1, ATP6V0B, ATP6V0D1, ATP6V0E1, ATP6V1B2, ATP8A2, ATXN10, ATXN7L3, AUP1, AVEN, B4GALNT1, B4GALT1, BACH2, BAD, BAHCC1, BARD1, BASP1, BAZ2B, BBC3, BBLN, BBS2, BCAS4, BCL2, BCL2L1, BCL6, BCL7A, BDP1, BEST3, BICD2, BID, BKGD, BLK, BLNK, BLOC1S1, BLOC1S6, BLTP1, BMF, BNIP3, BOLA2B, BORCS8-MEF2B, BPTF, BRCA2, BRD7, BRI3BP, BRMS1, BST2, BTBD8, BTBD9, BTNL9, BUB1, C12orf75, C19orf25, C19orf53, C8orf74, CACNA1A, CACNB4, CALHM6, CALR, CAMKK2, CAMLG, CAMSAP3, CANX, CAPN1, CAPNS1, CAPRIN1, CAPS, CARD16, CBX3, CCDC14, CCDC144A, CCDC186, CCDC28B, CCDC50, CCDC69, CCDC88B, CCM2, CCND3, CCT5, CCT8, CD22, CD27, CD37, CD38, CD47, CD52, CD53, CD58, CD74, CD79A, CD86, CD9, CD99, CDC27, CDCA5, CDCA7, CDK14, CDK2AP2, CDK5RAP2, CDKN2C, CENPC, CENPE, CENPF, CENPK, CENPQ, CEP128, CEP41, CEP68, CGAS, CHCHD10, CHCHD2, CHD2, CHD3, CHD7, CHN2, CHORDC1, CHRAC1, CHST12, CHTF8, CIB1, CIBAR1, CIP2A, CISD3, CITED2, CLCN4, CLEC2D, CLPTM1L, CLPX, CLSTN1, CLUH, CMTM3, CNIH4, CNN2, CNOT7, CNPY3, CNPY4, COASY, COCH, COL23A1, COL5A1, COMMD7, COPS7A, CORO1A, COTL1, COX14, COX4I1, COX5B, COX6A1, COX6C, COX7C, COXFA4, CPAP, CPEB4, CPNE1, CPNE3, CPOX, CPSF1, CPXM1, CREB5, CRELD2, CSE1L, CSKMT, CSRP1, CSTB, CSTF2, CTCFL, CTDSPL2, CTSH, CTSZ, CUTA, CUTC, CUX1, CWC25, CXCL14, CXCR4, CXXC5, CYB561D2, CYB5R3, CYBA, CYP20A1, CYRIA, DAD1, DBNL, DCAF4, DCAF6, DCXR, DDB2, DDIT4, DDT, DDX27, DDX3Y, DDX52, DEF8, DEGS1, DENND6B, DESI1, DGCR2, DGCR6L, DGCR8, DGKA, DHCR24, DHCR7, DHTKD1, DHX37, DHX9, DIAPH1, DIAPH2, DIDO1, DNA2, DNAH1, DNAJB11, DNAJC10, DNAJC15, DNMT3A, DOCK10, DOCK4, DOK2, DOK3, DPH2, DPP3, DPP7, DPP8, DPYD, DRG2, DST, DTYMK, DUSP2, DVL3, DYNLL2, E2F1, EAF2, ECPAS, EDRF1, EEIG1, EEPD1, EGR1, EIF2B5, EIF2S2, EIF3F, EIF3K, EIF4B, EIF4E, EIF4EBP1, EIF5A, EIF5AL1, ELOF1, EMC9, EML6, EN1, ENO2, ENPP1, EPB41L2, EPS15L1, EPS8L2, ERCC6L, ERLEC1, ERP44, ERV3-1, ESD, ETV4, ETV5, FADS2, FADS3, FAM111B, FAM117B, FAM120C, FAM220A, FAM81A, FANCI, FARP1, FARP2, FAU, FBXL18, FBXO5, FCRLA, FEM1A, FEN1, FHIT, FKBP15, FKBP2, FLT1, FMNL2, FNBP1, FNIP2, FOCAD, FOXP1, FRMD8, FSD1L, FTL, FUBP1, FUS, FUT8, FYTTD1, GAB1, GABARAP, GALE, GAMT, GAS7, GBE1, GCN1, GCNT2, GDI1, GET3, GGA1, GGH, GINM1, GINS4, GLCCI1, GLE1, GLO1, GLUL, GMFB, GMFG, GNB4, GNGT2, GOLGA7, GOLGA8A, GOLGA8B, GOLGB1, GOT2, GPATCH11, GPC2, GPM6A, GPR107, GPR75, GPX1, GPX4, GRAMD4, GREM1, GRHL2, GRHPR, GRIA1, GRINA, GRN, GRPEL1, GSDME, GSS, GSTM2, GSTO1, GSTP1, GTF2A2, GTF2I, GTF3C2, GTF3C6, GUK1, GYG1, H1-10, H1-3, H2AC11, H2AC20, H2AZ2, H2BC13, H2BC14, H2BC18, H2BC21, H2BC3, H3C10, H3C2, H3C8, H4C12, H4C2, H4C3, H4C5, H4C6, HARBI1, HAUS1, HCST, HDAC2, HDAC3, HDGFL3, HEBP2, HELLS, HERPUD1, HGH1, HHEX, HIBADH, HIF3A, HIGD1A, HINT1, HINT2, HJURP, HK2, HLA-B, HLA-C, HLA-DMA, HLA-DPA1, HLA-F, HLTF, HMCES, HMCN1, HMGA1, HMGB1, HMGB2, HMGN1, HMGN3, HMOX2, HNRNPA1, HNRNPA1L3, HNRNPM, HNRNPU, HOMER3, HS3ST1, HSD17B12, HSD17B4, HSD17B8, HSDL2, HSP90AB1, HSPA1A, HSPA5, HSPA8, HSPD1, HTR4, HTT, HYCC1, IARS2, ID2, IDH3G, IFI27L2, IFI30, IFI35, IFRD1, IFT25, IFT57, IGF2R, IGHMBP2, IGLL1, IKZF2, IKZF3, IL21R, IL4R, ILRUN, IMPDH1, IMPDH2, ING3, INIP, INO80D, INPP5J, INSIG2, INTS10, INTS6, INTS6L, IP6K1, IPO13, IPO8, IQCB1, IQSEC1, IRAG2, IRAK1, IRF2BPL, IRF4, IRF8, ISCU, ISG15, ITFG1, ITGA4, ITGAL, ITGB1BP1, ITGB2, ITGB3BP, ITPK1, ITPKB, ITPR2, ITPRIPL2, ITSN2, IWS1, JCHAIN, JTB, JUP, KANK1, KAT14, KCNAB2, KCNJ2, KCNMB3, KEAP1, KGD4, KHDC1, KIAA0930, KIF13B, KIF15, KIF20B, KIF21A, KIF23, KIF2C, KIF5C, KLF15, KLHL18, KLK15, KNG1, LAGE3, LAMTOR1, LAMTOR4, LAMTOR5, LAP3, LAPTM5, LAT2, LATS1, LCK, LCMT2, LCP1, LDLRAP1, LETM1, LGALS1, LIG3, LIMD1, LITAF, LLPH, LMAN1, LMNA, LMO2, LOXL2, LPAR4, LPP, LPXN, LRCH2, LRRC14, LRRC71, LRRK1, LRTM1, LSM10, LSM14B, LSP1, LTB, LUZP1, LY9, LY96, LYN, LYPD4, LYRM9, LZIC, LZTR1, LZTS1, MACC1, MACROD2, MAD1L1, MAGEB10, MAGOHB, MAML2, MAN1A1, MANBA, MANF, MAP2K2, MAP2K7, MAP4K1, MAP7D3, MAPK1IP1L, MARCHF6, MARCKS, MARCKSL1, MAST2, MAVS, MBD3, MCCD1, MCM3, MCM7, MCMBP, MDFIC, MDH1, MED23, MED4, MEF2A, MEF2C, MEPE, METTL18, MFF, MFHAS1, MFSD2A, MFSD2B, MGA, MGAT3, MGMT, MGST3, MIA2, MICB, MICOS10, MINDY3, MIS18BP1, MITD1, MLH3, MLLT1, MLLT3, MLST8, MMS22L, MOB3A, MORC3, MORF4L1, MPZL1, MRFAP1L1, MRM2, MRPL10, MRPL20, MRPL21, MRPL27, MRPL36, MRPL41, MRPS10, MRPS12, MRPS15, MRPS18C, MRPS22, MRPS23, MRPS26, MRPS27, MRRF, MS4A1, MSANTD4, MSMO1, MT-ATP6, MT-CO2, MT-CO3, MT-CYB, MT-ND1, MT-ND2, MT-ND3, MT-ND4, MT-ND5, MT-ND6, MTAP, MTCL1, MTERF3, MTFMT, MTHFD1L, MTHFD2, MTLN, MTMR4, MTRF1L, MTRFR, MVD, MXD4, MYB, MYDGF, MYEF2, MYL12B, MYL4, MYL6, MYO18A, MYO1E, MYO9A, MYOZ2, MYSM1, MZF1, N4BP2L1, N4BP2L2, NAA25, NAA35, NACC1, NADK, NAMPT, NANS, NASP, NAT14, NBEAL2, NCALD, NCF1, NCF4, NCLN, NCOA2, NCOA3, NCOR2, NDC1, NDUFA13, NDUFA6, NDUFA9, NDUFAB1, NDUFAF1, NDUFB1, NDUFB10, NDUFB2, NDUFB5, NDUFC1, NEK6, NEK8, NEK9, NEMP1, NEMP2, NEXN, NFKBIB, NFKBIZ, NFYA, NIBAN3, NICOL1, NINJ1, NIPA1, NISCH, NLRC3, NLRC5, NLRP4, NME4, NMI, NMT1, NOP56, NOP58, NPIPB13, NQO2, NR3C1, NRAS, NSMCE1, NT5DC4, NUB1, NUCB2, NUDT11, NUGGC, NUP160, NUP205, NUPR1, NUS1, NXPH4, NXT1, OCIAD2, ODC1, OGFRL1, OGG1, OLA1, ONECUT3, ORC2, OSBP2, OSBPL3, OSER1, OST4, OSTF1, OTUD5, P2RX5, P2RY8, PAAF1, PABPC1, PABPC3, PACSIN2, PAG1, PAK2, PALD1, PAN3, PAPSS1, PAQR6, PAQR8, PARD6B, PARG, PARP14, PARP6, PBDC1, PC, PCBD1, PCDH17, PCDH9, PCMTD2, PCYOX1, PDE11A, PDE6A, PDGFRA, PDLIM3, PDS5B, PDZD11, PEG10, PER3, PEX6, PFAS, PFKP, PFN2, PGGHG, PHACTR2, PHB2, PHF20L1, PHF23, PHGDH, PHIP, PIAS1, PICK1, PIF1, PIK3AP1, PIK3C2A, PINLYP, PIP4K2A, PIP4P1, PITX1, PLCB3, PLCE1, PLCH1, PLEC, PLEK, PLEKHA3, PLEKHF2, PLEKHJ1, PLEKHO1, PLOD3, PLP2, PLPPR2, PLXNB2, PMPCA, PNISR, PNKD, POLB, POLD4, POLE2, POLL, POLR1B, POLR2C, POLR2E, POLR2K, POLR3E, POLR3G, POMP, POMT1, POP5, POP7, POU2F2, PPAN, PPDPF, PPIL1, PPIL4, PPM1N, PPP1R16B, PPP1R3G, PPP1R9B, PPP2R1A, PPP2R2D, PPP2R5C, PPP3CA, PRC1, PRDM4, PRDX1, PRDX2, PRDX5, PRELID1, PREPL, PRKCA, PRKCD, PRKCE, PRKD3, PROCA1, PROX2, PRPF38B, PRPSAP2, PRR20C, PRRC2C, PRSS56, PRXL2A, PSAP, PSAT1, PSMA4, PSMB5, PSMC3, PSMC5, PSMD8, PTAR1, PTDSS1, PTEN, PTGES3, PTGR1, PTK2, PTMA, PTPA, PTPN1, PTPN18, PTPRC, PTPRE, PTPRJ, PTPRU, PTS, PTTG1IP, PUS1, PYHIN1, QDPR, QSOX2, RAB11A, RAB11FIP2, RAB11FIP5, RAB18, RAB2A, RAB3IL1, RAB7A, RAB8B, RAB9A, RABAC1, RABEP1, RABEPK, RAC2, RAD17, RADX, RAG1, RAG2, RALGPS2, RANBP3, RAP1A, RAPGEF1, RASA3, RASGRP2, RB1, RBL1, RBMX, RCN2, RCOR1, RCSD1, REL, REPS1, RER1, REV3L, RFC3, RFTN1, RGS10, RGS16, RGS19, RHOA, RHOBTB2, RHOG, RIDA, RIF1, RIMS2, RIMS3, RIOK1, RIPK1, RIPOR1, RNASEH2B, RNASET2, RNF14, RNF5, RNF7, RNH1, ROMO1, RORA, RPL10A, RPL13A, RPL15, RPL19, RPL22L1, RPL23, RPL23A, RPL26L1, RPL27A, RPL29, RPL3, RPL30, RPL35A, RPL36AL, RPL4, RPL7, RPL7A, RPL7L1, RPLP0, RPP25, RPP30, RPRD1A, RPS12, RPS16, RPS18, RPS2, RPS20, RPS21, RPS27, RPS27A, RPS29, RPS3A, RPS4Y1, RPS7, RPS8, RPSA, RPSA2, RPUSD1, RRS1, RTF1, RTF2, RTN4IP1, RUBCN, RUBCNL, RUFY3, RUMY2, RUNDC1, S100A10, S100A4, S1PR2, S1PR4, SACS, SAG, SAMD9, SAT2, SCAF8, SCAPER, SCN3A, SCN5A, SDHAF3, SEC63, SEL1L, SEL1L3, SELENOW, SEMA4A, SENP7, SEPHS2, SEPSECS, SEPTIN1, SERF2, SERPINA9, SERPINB9, SESN3, SF3B1, SFI1, SFMBT2, SFN, SFSWAP, SFXN4, SGMS1, SH2B2, SH2D3A, SH3BGRL3, SH3GL1, SH3KBP1, SH3TC1, SHOX, SIAH2, SIDT2, SIGMAR1, SIKE1, SIPA1, SKA2, SKAP2, SKIL, SLAMF1, SLC16A10, SLC16A3, SLC18A1, SLC25A17, SLC25A27, SLC25A4, SLC25A5, SLC2A1, SLC2A4, SLC2A5, SLC30A8, SLC35B1, SLC35E2B, SLC35E3, SLC38A2, SLC39A14, SLC43A2, SLC4A1, SLC8A1, SLC9A4, SLIRP, SMARCA5, SMC4, SMG9, SMIM14, SMIM19, SMIM20, SMIM30, SMIM32, SMUG1, SNN, SNRNP25, SNRNP48, SNRPA, SNU13, SNX10, SNX17, SNX22, SOCS1, SOCS7, SOD1, SORL1, SOX11, SOX4, SPATA6, SPCS1, SPICE1, SPMIP7, SPON2, SPPL2A, SPTBN1, SQOR, SREK1, SREK1IP1, SRP14, SRPRB, SRRM3, SRSF11, SRSF6, SS18, SSB, SSBP3, SSBP4, SSH2, SSR4, SSU72, ST3GAL2, ST6GAL1, ST6GALNAC4, ST8SIA4, ST8SIA5, STAG2, STAU1, STC1, STIM1, STK17A, STK38L, STK39, STOML2, STX10, STXBP4, SUB1, SUCLG1, SULF2, SUPT16H, SUPT5H, SUSD3, SUSD6, SVIP, SWAP70, SYDE2, SYNE3, SYNGR1, SYNGR2, SYPL1, SYVN1, TACC1, TADA3, TAOK1, TAPT1, TARBP2, TASOR2, TATDN3, TBC1D22A, TBC1D24, TBC1D9B, TBL1XR1, TBL1Y, TCF3, TCL1A, TDRD12, TERF2, TESC, TET2, TEX10, TEX2, TEX264, TFB2M, TFDP2, TGM4, THOC2, THOC5, TIMM17A, TIMM17B, TIMM23, TIMM8B, TLE3, TLE4, TLE6, TLR10, TM2D2, TM7SF2, TM9SF3, TMC6, TMC8, TMED2, TMED8, TMEM107, TMEM109, TMEM131L, TMEM134, TMEM147, TMEM256, TMEM263, TMEM41A, TMEM64, TMEM79, TMEM87B, TMOD1, TMPRSS11E, TMSB10, TMSB4X, TMT1A, TMX4, TNF, TNFAIP3, TNFRSF10A, TNFRSF13C, TNFRSF17, TNFRSF1B, TOMM5, TOMM7, TONSL, TOP2A, TOP2B, TP53, TP53AIP1, TPD52, TPI1, TPMT, TPR, TPT1, TRIB3, TRIM56, TRIM8, TRMT44, TRPM4, TRPT1, TRPV3, TSEN54, TSLIG3A, TSPAN33, TSPO, TSPYL4, TSTD1, TTC17, TTC28, TTC7A, TTI2, TUBA4A, TUBB2B, TUBB3, TUBB4B, TUBB6, TUFM, TUT1, TXLNB, TXNDC12, TXNIP, TZMP1, UBB, UBE2C, UBE2K, UBE2O, UBE2T, UBL5, UBR2, UBTF, UCHL1, UCP2, UFC1, UQCC5, UQCR10, UQCRB, UQCRC1, UQCRH, UQCRQ, UROS, USF2, USO1, USP1, USP12, USP14, USP20, USP34, USP45, USP49, USP7, USP8, UTP15, UTRN, UVRAG, VAMP8, VASP, VAV2, VCL, VCP, VDR, VEGFA, VKORC1, VPREB1, VPREB3, VPS13B, VPS25, VPS45, VPS4A, WASF1, WASHC3, WASHC5, WBP1, WDFY4, WDR19, WDR41, WDR45, WDR5, WIPF3, WWP1, YAF2, YBX3, YWHAG, YWHAZ, ZBTB48, ZBTB9, ZC3H4, ZC3HAV1, ZCCHC10, ZCCHC3, ZCCHC7, ZDHHC12, ZEB2, ZFAND6, ZFP30, ZFP36L2, ZMIZ1, ZNF107, ZNF141, ZNF154, ZNF182, ZNF2, ZNF202, ZNF256, ZNF26, ZNF266, ZNF277, ZNF302, ZNF346, ZNF391, ZNF418, ZNF470, ZNF487, ZNF493, ZNF519, ZNF525, ZNF561, ZNF562, ZNF569, ZNF608, ZNF638, ZNF714, ZNF808, ZNF814, ZNG1A, ZNG1E, ZNRD2, ZPR1, ZRANB2, ZSCAN29, ZXDC

Column: mmc8.xlsx-Supplemental_Table_4-Unnamed_8
Genes (580): ABI2, ABLIM2, ABRAXAS2, ACSF2, ACSL3, ACSM3, ACSS1, ACTN4, ADAM32, ADAMTS7, ADARB1, ADGRE1, AEBP1, AFF1, AFF3, AKAP9, AKT3, ALMS1, AMH, ANKRD11, ANP32E, AP1AR, APMAP, ARGLU1, ARHGAP15, ARHGAP17, ARID1B, ARID3A, ARID5A, ARL17B, ARMCX5, ASF1B, ASNSD1, ASXL1, ATAD5, ATF4, ATF5, ATP5F1E, ATP8A2, ATXN7L3, AVEN, B4GALT1, BACH2, BAHCC1, BARD1, BAZ2B, BBC3, BCL2L1, BDP1, BEST3, BLTP1, BRCA2, BRD7, BTBD9, BUB1, C19orf25, C8orf74, CACNA1A, CALHM6, CAMSAP3, CAPRIN1, CARD16, CBX3, CCDC14, CCDC50, CCND3, CCT5, CD38, CD47, CD58, CD9, CDC27, CDCA5, CDCA7, CDK5RAP2, CDKN2C, CENPC, CENPE, CENPF, CENPK, CENPQ, CEP128, CEP41, CGAS, CHD2, CHD7, CHORDC1, CHST12, CIP2A, CITED2, CLCN4, CLEC2D, CLUH, CNPY3, CNPY4, COMMD7, CPAP, CPNE1, CREB5, CSE1L, CTDSPL2, CWC25, CXCL14, CXCR4, CYP20A1, DDB2, DDX27, DDX52, DGCR8, DHTKD1, DHX9, DIAPH2, DIDO1, DNA2, DNAH1, DNAJB11, DNMT3A, DOCK10, DOCK4, DOK2, DPYD, DRG2, DST, DTYMK, E2F1, EGR1, EIF2B5, EIF2S2, EIF4E, ELOF1, EPB41L2, ERCC6L, ERV3-1, ETV4, ETV5, FADS3, FAM117B, FAM120C, FANCI, FARP1, FARP2, FBXL18, FBXO5, FEM1A, FHIT, FKBP15, FLT1, FMNL2, FNIP2, FOCAD, FOXP1, FUBP1, FUS, GAB1, GAS7, GBE1, GGA1, GINM1, GINS4, GLCCI1, GLO1, GLUL, GMFB, GMFG, GNB4, GOLGB1, GPATCH11, GPC2, GPM6A, GPR75, GRAMD4, GREM1, GRHL2, GRIA1, GSDME, GSS, GTF2I, GTF3C6, GUK1, H1-3, H2AC11, H2AC20, H2AZ2, H2BC13, H2BC14, H2BC18, H2BC21, H2BC3, H3C10, H3C2, H3C8, H4C12, H4C2, H4C3, H4C5, H4C6, HARBI1, HDAC2, HDGFL3, HELLS, HIF3A, HJURP, HK2, HLA-B, HLA-C, HLA-F, HMGB1, HMGB2, HMGN3, HNRNPA1, HNRNPA1L3, HNRNPM, HNRNPU, HS3ST1, HSP90AB1, HSPD1, HYCC1, ID2, IFRD1, IFT57, IGF2R, IGHMBP2, IGLL1, IKZF2, IMPDH1, ING3, INO80D, INSIG2, INTS6L, IP6K1, IQCB1, IQSEC1, IRAK1, IRF2BPL, IRF4, ITFG1, ITGA4, ITGB3BP, ITPK1, IWS1, KAT14, KCNJ2, KCNMB3, KIF13B, KIF15, KIF20B, KIF21A, KIF23, KIF2C, KIF5C, KLF15, KNG1, LAT2, LATS1, LCMT2, LDLRAP1, LIMD1, LITAF, LPAR4, LRCH2, LRRC71, LSM14B, LUZP1, LYPD4, LYRM9, MACC1, MACROD2, MAD1L1, MAGEB10, MAGOHB, MAML2, MAN1A1, MAP7D3, MARCHF6, MARCKS, MAVS, MBD3, MCM3, MCM7, MED23, MED4, MEF2A, MEPE, METTL18, MFF, MGA, MGST3, MINDY3, MIS18BP1, MITD1, MLLT3, MMS22L, MORC3, MPZL1, MRPL10, MRPS10, MRPS26, MTHFD1L, MTHFD2, MTRF1L, MTRFR, MYB, MYL4, MYO18A, MYOZ2, MYSM1, N4BP2L1, N4BP2L2, NAA25, NAA35, NASP, NAT14, NCALD, NCOA2, NDUFA9, NEMP1, NEMP2, NEXN, NFKBIB, NFKBIZ, NFYA, NIBAN3, NINJ1, NLRC5, NMI, NOP56, NOP58, NSMCE1, NT5DC4, NUB1, NUCB2, NUP160, NUP205, NUPR1, NUS1, NXT1, OGFRL1, ONECUT3, ORC2, PAAF1, PAN3, PAQR6, PAQR8, PARD6B, PARP14, PARP6, PCDH9, PCMTD2, PDE11A, PDE6A, PDGFRA, PDLIM3, PDS5B, PER3, PFKP, PGGHG, PHACTR2, PHF20L1, PHIP, PLCE1, PLCH1, PLEKHA3, PLEKHO1, PLOD3, PNISR, POLE2, POLR1B, POLR3E, POMP, PPDPF, PPIL4, PPM1N, PPP3CA, PRC1, PRKCE, PRKD3, PROCA1, PROX2, PRPF38B, PRR20C, PRRC2C, PRSS56, PSAT1, PSMA4, PTAR1, PTEN, PTGES3, PTGR1, PTMA, PTPN1, PTPRE, PTPRU, PYHIN1, RAB11A, RAB11FIP5, RAB3IL1, RABEP1, RAG1, RAG2, RAPGEF1, RASGRP2, RB1, RBL1, RBMX, RCN2, RCSD1, REPS1, REV3L, RFC3, RGS16, RGS19, RIF1, RIMS2, RIMS3, RIPOR1, RNASEH2B, ROMO1, RPL7L1, RPP30, RPS12, RPS21, RPS27, RTF1, RTF2, RTN4IP1, RUBCNL, RUFY3, RUMY2, S100A10, S1PR4, SACS, SAG, SAMD9, SCAF8, SCAPER, SCN3A, SCN5A, SEC63, SEL1L, SENP7, SF3B1, SFMBT2, SFN, SH3KBP1, SH3TC1, SHOX, SIGMAR1, SIKE1, SKA2, SKIL, SLC16A10, SLC2A4, SLC30A8, SLC35B1, SLC35E3, SLC38A2, SLC4A1, SLC8A1, SMARCA5, SMC4, SMIM30, SMIM32, SMUG1, SNRNP48, SOCS7, SOX11, SOX4, SPATA6, SPICE1, SPTBN1, SREK1, SRSF11, SRSF6, SS18, SSB, ST8SIA4, STAG2, STAU1, STC1, STK39, STXBP4, SUB1, SUPT16H, SUSD3, SUSD6, SVIP, SYDE2, SYNE3, TAPT1, TARBP2, TATDN3, TBC1D24, TBL1XR1, TCF3, TCL1A, TET2, TEX2, TFDP2, TGM4, THOC2, THOC5, TLE4, TM2D2, TMEM107, TMEM131L, TMSB10, TMX4, TNFAIP3, TNFRSF1B, TONSL, TOP2A, TOP2B, TP53, TP53AIP1, TPI1, TPR, TPT1, TRIB3, TRIM56, TRMT44, TRPM4, TRPV3, TSPO, TSPYL4, TTC17, TTC28, TTC7A, TTI2, TXLNB, TXNDC12, UBB, UBE2C, UBE2T, UBR2, UFC1, USO1, USP1, USP45, USP49, USP8, UTRN, VDR, VEGFA, VPREB1, VPS45, WASF1, WBP1, WDR45, WIPF3, YWHAG, ZC3HAV1, ZCCHC3, ZCCHC7, ZEB2, ZNF107, ZNF154, ZNF182, ZNF2, ZNF202, ZNF256, ZNF26, ZNF266, ZNF277, ZNF302, ZNF346, ZNF418, ZNF487, ZNF493, ZNF519, ZNF561, ZNF562, ZNF608, ZNF638, ZNF714, ZNF814, ZNG1A, ZNG1E, ZRANB2, ZSCAN29, ZXDC

Column: mmc8.xlsx-Supplemental_Table_4-Unnamed_15
Genes (836): ABCF3, ABHD12, ABHD17A, ABR, ACADM, ACADVL, ACAP2, ACBD3, ACTB, ACTG1, ACTN1, ACTR10, ACTR2, ACTR3, ACY3, ADAM15, ADAM19, ADCK5, ADGRG5, AEN, AGO1, AHSA1, AKAP13, AKAP17A, AKNA, AKR1A1, ALDH5A1, ALDOA, ALOX5, ALOX5AP, AMDHD2, AMFR, AMPD2, ANKH, ANKRD13A, ANKRD26, ANKRD39, ANTKMT, ANXA11, ANXA6, AP2M1, ARF4, ARHGAP42, ARL1, ARL3, ASPH, ASXL2, ATAD3A, ATE1, ATL3, ATOX1, ATP1A1, ATP5F1D, ATP5IF1, ATP5MC1, ATP5MC3, ATP5ME, ATP5PF, ATP6V0A1, ATP6V0B, ATP6V0D1, ATP6V0E1, ATP6V1B2, ATXN10, AUP1, B4GALNT1, BAD, BASP1, BBLN, BBS2, BCAS4, BCL2, BCL6, BCL7A, BICD2, BID, BKGD, BLK, BLNK, BLOC1S1, BLOC1S6, BMF, BNIP3, BOLA2B, BORCS8-MEF2B, BPTF, BRI3BP, BRMS1, BST2, BTBD8, BTNL9, C12orf75, C19orf53, CACNB4, CALR, CAMKK2, CAMLG, CANX, CAPN1, CAPNS1, CAPS, CCDC144A, CCDC186, CCDC28B, CCDC69, CCDC88B, CCM2, CCT8, CD22, CD27, CD37, CD52, CD53, CD74, CD79A, CD86, CD99, CDK14, CDK2AP2, CEP68, CHCHD10, CHCHD2, CHD3, CHN2, CHRAC1, CHTF8, CIB1, CIBAR1, CISD3, CLPTM1L, CLPX, CLSTN1, CMTM3, CNIH4, CNN2, CNOT7, COASY, COCH, COL23A1, COL5A1, COPS7A, CORO1A, COTL1, COX14, COX4I1, COX5B, COX6A1, COX6C, COX7C, COXFA4, CPEB4, CPNE3, CPOX, CPSF1, CPXM1, CRELD2, CSKMT, CSRP1, CSTB, CSTF2, CTCFL, CTSH, CTSZ, CUTA, CUTC, CUX1, CXXC5, CYB561D2, CYB5R3, CYBA, CYRIA, DAD1, DBNL, DCAF4, DCAF6, DCXR, DDIT4, DDT, DDX3Y, DEF8, DEGS1, DENND6B, DESI1, DGCR2, DGCR6L, DGKA, DHCR24, DHCR7, DHX37, DIAPH1, DNAJC10, DNAJC15, DOK3, DPH2, DPP3, DPP7, DPP8, DUSP2, DVL3, DYNLL2, EAF2, ECPAS, EDRF1, EEIG1, EEPD1, EIF3F, EIF3K, EIF4B, EIF4EBP1, EIF5A, EIF5AL1, EMC9, EML6, EN1, ENO2, ENPP1, EPS15L1, EPS8L2, ERLEC1, ERP44, ESD, FADS2, FAM111B, FAM220A, FAM81A, FAU, FCRLA, FEN1, FKBP2, FNBP1, FRMD8, FSD1L, FTL, FUT8, FYTTD1, GABARAP, GALE, GAMT, GCN1, GCNT2, GDI1, GET3, GGH, GLE1, GNGT2, GOLGA7, GOLGA8A, GOLGA8B, GOT2, GPR107, GPX1, GPX4, GRHPR, GRINA, GRN, GRPEL1, GSTM2, GSTO1, GSTP1, GTF2A2, GTF3C2, GYG1, H1-10, HAUS1, HCST, HDAC3, HEBP2, HERPUD1, HGH1, HHEX, HIBADH, HIGD1A, HINT1, HINT2, HLA-DMA, HLA-DPA1, HLTF, HMCES, HMCN1, HMGA1, HMGN1, HMOX2, HOMER3, HSD17B12, HSD17B4, HSD17B8, HSDL2, HSPA1A, HSPA5, HSPA8, HTR4, HTT, IARS2, IDH3G, IFI27L2, IFI30, IFI35, IFT25, IKZF3, IL21R, IL4R, ILRUN, IMPDH2, INIP, INPP5J, INTS10, INTS6, IPO13, IPO8, IRAG2, IRF8, ISCU, ISG15, ITGAL, ITGB1BP1, ITGB2, ITPKB, ITPR2, ITPRIPL2, ITSN2, JCHAIN, JTB, JUP, KANK1, KCNAB2, KEAP1, KGD4, KHDC1, KIAA0930, KLHL18, KLK15, LAGE3, LAMTOR1, LAMTOR4, LAMTOR5, LAP3, LAPTM5, LCK, LCP1, LETM1, LGALS1, LIG3, LLPH, LMAN1, LMNA, LMO2, LOXL2, LPP, LPXN, LRRC14, LRRK1, LRTM1, LSM10, LSP1, LTB, LY9, LY96, LYN, LZIC, LZTR1, LZTS1, MANBA, MANF, MAP2K2, MAP2K7, MAP4K1, MAPK1IP1L, MARCKSL1, MAST2, MCCD1, MCMBP, MDFIC, MDH1, MEF2C, MFHAS1, MFSD2A, MFSD2B, MGAT3, MGMT, MIA2, MICB, MICOS10, MLH3, MLLT1, MLST8, MOB3A, MORF4L1, MRFAP1L1, MRM2, MRPL20, MRPL21, MRPL27, MRPL36, MRPL41, MRPS12, MRPS15, MRPS18C, MRPS22, MRPS23, MRPS27, MRRF, MS4A1, MSANTD4, MSMO1, MT-ATP6, MT-CO2, MT-CO3, MT-CYB, MT-ND1, MT-ND2, MT-ND3, MT-ND4, MT-ND5, MT-ND6, MTAP, MTCL1, MTERF3, MTFMT, MTLN, MTMR4, MVD, MXD4, MYDGF, MYEF2, MYL12B, MYL6, MYO1E, MYO9A, MZF1, NACC1, NADK, NAMPT, NANS, NBEAL2, NCF1, NCF4, NCLN, NCOA3, NCOR2, NDC1, NDUFA13, NDUFA6, NDUFAB1, NDUFAF1, NDUFB1, NDUFB10, NDUFB2, NDUFB5, NDUFC1, NEK6, NEK8, NEK9, NICOL1, NIPA1, NISCH, NLRC3, NLRP4, NME4, NMT1, NPIPB13, NQO2, NR3C1, NRAS, NUDT11, NUGGC, NXPH4, OCIAD2, ODC1, OGG1, OLA1, OSBP2, OSBPL3, OSER1, OST4, OSTF1, OTUD5, P2RX5, P2RY8, PABPC1, PABPC3, PACSIN2, PAG1, PAK2, PALD1, PAPSS1, PARG, PBDC1, PC, PCBD1, PCDH17, PCYOX1, PDZD11, PEG10, PEX6, PFAS, PFN2, PHB2, PHF23, PHGDH, PIAS1, PICK1, PIF1, PIK3AP1, PIK3C2A, PINLYP, PIP4K2A, PIP4P1, PITX1, PLCB3, PLEC, PLEK, PLEKHF2, PLEKHJ1, PLP2, PLPPR2, PLXNB2, PMPCA, PNKD, POLB, POLD4, POLL, POLR2C, POLR2E, POLR2K, POLR3G, POMT1, POP5, POP7, POU2F2, PPAN, PPIL1, PPP1R16B, PPP1R3G, PPP1R9B, PPP2R1A, PPP2R2D, PPP2R5C, PRDM4, PRDX1, PRDX2, PRDX5, PRELID1, PREPL, PRKCA, PRKCD, PRPSAP2, PRXL2A, PSAP, PSMB5, PSMC3, PSMC5, PSMD8, PTDSS1, PTK2, PTPA, PTPN18, PTPRC, PTPRJ, PTS, PTTG1IP, PUS1, QDPR, QSOX2, RAB11FIP2, RAB18, RAB2A, RAB7A, RAB8B, RAB9A, RABAC1, RABEPK, RAC2, RAD17, RADX, RALGPS2, RANBP3, RAP1A, RASA3, RCOR1, REL, RER1, RFTN1, RGS10, RHOA, RHOBTB2, RHOG, RIDA, RIOK1, RIPK1, RNASET2, RNF14, RNF5, RNF7, RNH1, RORA, RPL10A, RPL13A, RPL15, RPL19, RPL22L1, RPL23, RPL23A, RPL26L1, RPL27A, RPL29, RPL3, RPL30, RPL35A, RPL36AL, RPL4, RPL7, RPL7A, RPLP0, RPP25, RPRD1A, RPS16, RPS18, RPS2, RPS20, RPS27A, RPS29, RPS3A, RPS4Y1, RPS7, RPS8, RPSA, RPSA2, RPUSD1, RRS1, RUBCN, RUNDC1, S100A4, S1PR2, SAT2, SDHAF3, SEL1L3, SELENOW, SEMA4A, SEPHS2, SEPSECS, SEPTIN1, SERF2, SERPINA9, SERPINB9, SESN3, SFI1, SFSWAP, SFXN4, SGMS1, SH2B2, SH2D3A, SH3BGRL3, SH3GL1, SIAH2, SIDT2, SIPA1, SKAP2, SLAMF1, SLC16A3, SLC18A1, SLC25A17, SLC25A27, SLC25A4, SLC25A5, SLC2A1, SLC2A5, SLC35E2B, SLC39A14, SLC43A2, SLC9A4, SLIRP, SMG9, SMIM14, SMIM19, SMIM20, SNN, SNRNP25, SNRPA, SNU13, SNX10, SNX17, SNX22, SOCS1, SOD1, SORL1, SPCS1, SPMIP7, SPON2, SPPL2A, SQOR, SREK1IP1, SRP14, SRPRB, SRRM3, SSBP3, SSBP4, SSH2, SSR4, SSU72, ST3GAL2, ST6GAL1, ST6GALNAC4, ST8SIA5, STIM1, STK17A, STK38L, STOML2, STX10, SUCLG1, SULF2, SUPT5H, SWAP70, SYNGR1, SYNGR2, SYPL1, SYVN1, TACC1, TADA3, TAOK1, TASOR2, TBC1D22A, TBC1D9B, TBL1Y, TDRD12, TERF2, TESC, TEX10, TEX264, TFB2M, TIMM17A, TIMM17B, TIMM23, TIMM8B, TLE3, TLE6, TLR10, TM7SF2, TM9SF3, TMC6, TMC8, TMED2, TMED8, TMEM109, TMEM134, TMEM147, TMEM256, TMEM263, TMEM41A, TMEM64, TMEM79, TMEM87B, TMOD1, TMPRSS11E, TMSB4X, TMT1A, TNF, TNFRSF10A, TNFRSF13C, TNFRSF17, TOMM5, TOMM7, TPD52, TPMT, TRIM8, TRPT1, TSEN54, TSLIG3A, TSPAN33, TSTD1, TUBA4A, TUBB2B, TUBB3, TUBB4B, TUBB6, TUFM, TUT1, TXNIP, TZMP1, UBE2K, UBE2O, UBL5, UBTF, UCHL1, UCP2, UQCC5, UQCR10, UQCRB, UQCRC1, UQCRH, UQCRQ, UROS, USF2, USP12, USP14, USP20, USP34, USP7, UTP15, UVRAG, VAMP8, VASP, VAV2, VCL, VCP, VKORC1, VPREB3, VPS13B, VPS25, VPS4A, WASHC3, WASHC5, WDFY4, WDR19, WDR41, WDR5, WWP1, YAF2, YBX3, YWHAZ, ZBTB48, ZBTB9, ZC3H4, ZCCHC10, ZDHHC12, ZFAND6, ZFP30, ZFP36L2, ZMIZ1, ZNF141, ZNF391, ZNF470, ZNF525, ZNF569, ZNF808, ZNRD2, ZPR1
